Paper: PMC6166924
Source: Rummagene, which extracts columns of genes from supplementary tables. Genes are given as human symbols even where the study used another organism, and not in the table's order.

Column: pone.0204111.s001.docx-0-GENE
Caption: noted for these loci. The complete results for multivariable analysis can be found in **S1 Table**  Associations of 26 SNPs with SN in multivariable models, calculated in gPLINK using logistic regression taking into account age and height.(DOCX)  Click here for additional data file
Genes (12): ABCC5, ABCG2, DHFR, MTHFR, RRM1, RRM2, RRM2B, SAMHD1, SLC19A1, SLC28A1, SLC28A3, TK2
